Paper: PMC12673112
Source: Rummagene, which extracts columns of genes from supplementary tables. Genes are given as human symbols even where the study used another organism, and not in the table's order.

Column: 44320_2025_154_MOESM4_ESM.xlsx-markers-esophagus
Genes (832): ENSA FRMD4B PAFAH1B3 CHIC2 HMOX1 SSH3 RLIG1 ESRP2 NEURL1B ANXA9 ZNF296 GPC1 RAB7B PLK1 PITX1 RANGAP1 MRPS10 SLC1A3 SMAGP MGLL CBR3 NUDT8 ATOSB GPNMB RGMA AKIRIN2 ABTB3 RARG FAM110A TOM1 EIF4A3 PEDS1 TP53INP2 TRIP10 RRAGD S100A11 CEACAM5 ERG28 RNH1 TACC3 RMND5B ESPL1 NLRP1 N4BP1 AGA C15orf62 CKS1B IQANK1 FMO2 UPK3BL1 CLEC2B HOPX PTK7 AOPEP TRIM16 NRM PTK6 GPR153 BLZF1 PI4K2A MFSD2A C19orf33 CACNB3 HSPB8 DSG3 ZNRF1 KCTD1 SPINK5 EBPL COXFA4L3 YBX3 CLTB GAS7 SYTL1 SQLE NUDT1 TM4SF1 RECQL4 ADAMTSL4 GID8 PARD6G ARL4C NME1 PLCH2 FRMD6 DMKN ORMDL2 TIPE3 GFOD2 PGM2 SCNN1A LPAR6 CCDC9B FANCE SNAI2 ALDH3A1 ZWINT SUFU MYOF PSAT1 ANAPC7 RAN LY6E DLK2 HOXB2 E2F2 TMEM134 ANGPTL4 NCCRP1 SPNS2 RGS12 SH3BGRL3 BARX2 TBC1D2 CAPG PPL MAPK7 VSIG10L FABP5 GRB7 DBNL MCUB SLC16A9 RCC1 EIF5A DTX2 CD82 SAPCD2 RNF149 GSTP1 NAMPT MOXD1 TMEM184A R3HDM4 WDR4 MACROH2A2 MGST2 ARHGAP10 STN1 OGFRL1 NOTCH1 TNFRSF10A EPHB6 LRRC8A GRPEL2 RAB5IF WNK4 LTB4R FNDC10 NKIRAS2 MNMIP1 CDT1 SH2D3A NAGK PKP3 GAL3ST4 PRSS27 ABHD5 COL7A1 ST6GALNAC2 PALMD FRRS1 SLC6A9 NLRX1 SLC61A1 FBF1 SRXN1 TICAM1 DDB2 GRHL2 KMT5A PPP1R14C LPIN1 GGT6 GIPC1 IER5 NEBL IFFO2 GDPD3 KRT7 EYA2 CEACAM6 MSMO1 SDCBP2 ARLN ERO1A STIM1 ENO1 UBE2E2 TKT ADPRS WDR47 TTLL12 ADCY7 RHOG SYPL1 ATP13A4 MPZL3 DEGS2 WNT4 GJB2 CTNNBIP1 TYRO3 TNFRSF25 TP53I3 TECR DUSP7 S100A14 MOB4 UCHL3 H2AC6 BDKRB2 CXCL1 RHOD ACP3 CLUH LPIN3 MAFB PLBD1 SAMD5 PRRG4 ATP1B3 HERC6 TIAM1 TK1 RASL12 FAM43A TTC9 SLC35C1 LTB4R2 NIP7 MPZL2 CENPW KLHL2 CLDND1 PCNA CSTB RIN1 TNS4 H2AX FUT3 HOXA4 CYP4F11 CENPU TPI1 CDC42BPG PSRC1 THBS2 ZNF117 PLCD1 ABHD17C C1orf116 CLDN7 DSC3 SPSB1 SLC37A2 DDR1 HK1 SLC7A5 ITGB6 RGS14 ZNF385A RHBDF1 AIF1L RND3 LCN2 CELSR1 JAG1 VLDLR LRRC20 RNF39 UPP1 CLIP4 RNF19B GNA15 CPNE2 SNX16 CA12 METRNL ALDOC ABLIM2 CDCA8 ADGRF1 AHDC1 CDC42SE1 BICDL2 WASF1 SH3BP1 SESN2 CD24 THOC3 B3GNT8 CSK MYCL FAM3D MT1X EZH2 NHP2 NOTCH3 MEIS1 DHRS1 KCNK1 KRT15 FSCN1 CDC20 MTA2 BTBD10 NOP16 CNP LTA4H IL1RN ITPRIP KSR1 RASSF5 ADK IPPK ARHGEF4 DYNAP IKBKE LPAR3 CBFB PITPNM3 PGAP2 CAPN1 BICD2 MTSS1 ERV3-1 VAT1 NT5DC2 DOC2B FAS SCRIB RAPGEFL1 TRIM35 ALDOA BCL3 PLEKHF1 F12 PIM1 STAP2 LPAR5 SIM2 EPS8L1 EPS8L2 WNT5B FXYD3 CDA TMEM102 SYNM NOD2 CDK5R1 TSKU NECTIN1 KCTD11 DGAT2 GRHL3 IMPA2 VDAC2 ST3GAL4 EIPR1 BOC CD109 CCDC137 SERPINB1 EFNA4 KLK10 RAB25 LDAF1 TMEM254 ELK3 GOLGA6L9 CDCA5 PDLIM4 PGD ZBTB5 MELK PMAIP1 GJA1 PLIN3 SH3GL1 CSRP2 EMP1 PPIC YOD1 MTSS2 TCF19 NDRG4 CBLC BHLHE40 TGFB1 MAP3K6 SPHK1 ECM1 FAT2 ALS2CL PCDHGC3 USP46 FAM110C MROH6 IFI16 S100A10 CENPH BAIAP2 CARHSP1 H2BC12 HS6ST1 TUBB6 SNX24 TYMS TYSND1 ZNF436 EML2 CYP4F3 SERPINB9 TUBA1C OAS2 RBBP8NL TRAFD1 IL18 VPS9D1 ARPC2 TRIP6 PFKFB3 NIBAN2 EIF6 SLC9A9 AQP3 RIPK4 IL22RA1 TXNDC17 ADAT3 JAG2 ACAT2 SLC71A2 EFS SPINT2 GABRP KCNK6 SULT2B1 TPD52L2 CCNB1 RAB38 ATP6V1F PAK1IP1 OVOL1 CRYBG2 KREMEN1 AJUBA AGFG2 SLC16A6 SACK1G SDR16C5 ETHE1 SLC35F6 SLC7A1 EHF LGALS9B DUSP14 DOLPP1 MFSD1 CARD14 DUOX2 TUBB2A CH25H ASF1B KIF22 NCS1 PTN SLC1A5 NIPAL1 FNTB ARL2BP RHBDF2 PPFIA3 CDH3 PA2G4 NHERF1 B4GALT5 SLC25A23 EPB41L4A VANGL2 RNASEH2A DCAF12 RPS6KA4 SREBF1 NUAK2 KLHDC8B TPCN1 PAK6 BLNK LYAR RABIF ATP6V1C2 ANKRD37 FRMD8 PTPN13 FUT6 NYNRIN SERPINB8 RNF145 REEP4 FDXR DIO2 CYP4B1 SOWAHC DAPP1 CDCA4 SEMA3F PYM1 EIF4EBP1 TNFAIP2 ABLIM3 SMPD2 GALNT14 NAA20 SRD5A3 TPBG AFAP1L2 ALDH9A1 GM2A MKNK2 MTPN BIRC5 PPP1R14B KCTD21 ITGB5 GPR157 VANGL1 PGAM1 SHISA5 RAC1 AP2S1 CCNB2 TRERF1 ERMP1 TUBA4A CYB5R2 ANKRD13D ACOX3 MAP2K1 SLC24A3 TTC22 ELOVL5 UBE2T FOXM1 SPACA9 RABGGTA ARG2 SDC1 TFAP2A KAZN TMEM54 ARL8B INCENP CCNG2 HRAS MAP3K9 CD58 FBXO46 HES2 PLK3 HILPDA CKS2 RGS10 EMP2 KCTD5 KLF16 GCH1 PRODH SFRP2 BMAL2 PHAF1 ZNF710 PTGDS KRT80 ELOVL1 SASH1 EPN2 RRP1 GGH DYNLL1 ANXA8L1 LAD1 TRIM7 AHNAK2 MEAK7 PLEKHM1 COXFA4L2 SACK1D GGCT CLDN1 MDFI KATNBL1 CAPNS1 GLTP SEMA4B MYC CCNA2 PDLIM2 TOP6BL IL1R2 BMP1 H2AC25 TBC1D10A CLDN4 SPPL3 NIPAL2 COL17A1 TALDO1 NRARP LIMK2 RACGAP1 MYBL2 SHB SIRT7 DUOX1 CDH24 CRIP2 SCNN1B TROAP RAB10 PAOX WNT5A BICDL1 NBEAL2 ASPG PPP1R13L PPDPF AURKB RASAL1 ZSWIM4 MAP7D1 TGFA RFWD3 EFNA5 ITPKC CLCA2 MAPKBP1 PYGL PTTG1 P2RY1 PLD2 COQ2 PKM KIFC1 RDH13 TIMM8B TACSTD2 SAMD10 INPP1 HES1 CD9 KIFC2 TXN IFI27L2 ARHGEF3 TUBB4B MED31 NCK1 SPTBN2 CERS4 PLEKHG5 TOLLIP TUFT1 VAMP8 FEN1 LGALS9C BLVRA ZBTB7C CCL21 ID1 MUC20 MREG GTF2IRD1 UBE2D1 ARHGAP27 TMEM79 MAB21L4 SLC43A3 CAMSAP1 SCARA3 POFUT4 C1QBP METAP1 MBOAT2 PRDM1 TMEM154 EREG HPSE PTGES ARK2N JUNB IKZF2 DUSP5 DBI PLK2 PRDX1 SLC16A3 PHLDA2 EVPL MCC DUSP23 TSPAN5 LRP11 ZFP36L1 SERPINB5 FBXL19 UBAP1 PDZK1IP1 FBXL16 JUP RHNO1 SLCO3A1 AFG2B ZNF823 UNC5B FBXO34 ADAMTSL5 TAX1BP3 DENND2C UBE2G1 TMEM237 PHLDB3 NSG1 SACK1H EHD3 CARM1 SBNO2 PEA15 PLA2G4F MYEOV RPL22L1 VASN BDH1 SQOR NECTIN4 HMGA1 MAL2 STARD5 S100A16 PLA2G4B IRF5 CTTNBP2 ULK3 COMMD8 MVD LLGL1 CDK7 RNF144B TPD52L1 IGSF9 CELSR2 EPHA1 CMAS SMIM5 RANBP9 SMO PRMT2IP P2RY2 FGFR3 JPT1 DNAJB1 TSPO OSTF1 HSPA2 DHCR24 MMP28 STING1 MVK DLL1 AREG TFDP1 SCO2 RHBDL2 UBE2C ATP6V1D DUSP11 SULF2 DDIT4 STMP1 MPHOSPH6 PPP1R3C COMTD1 BLCAP SEMA4A HLF ANXA1 SIPA1L2 SFN PYCARD TYMP SLC2A1 SRD5A1 JMJD7 ARHGAP23 UGT1A7 PHLDA3 HR PHYHIP BAG3 DGKA DHCR7 UBE2S BLOC1S2 PROM2 FBXO27 EPHA2 PHLDA1 AKR1C2 GRHL1 DBNDD1 SIAH2 TMEM43 IL34 RCC2 SYNGR1 PERP MIDN MRC2 ARHGEF19 N4BP3 CCDC3 BMP7 HSPB1 PGF SOX7 GRN PRKCH ZDHHC13 VAV3 LYNX1 HAS3

Column: 44320_2025_154_MOESM4_ESM.xlsx-markers-stomach
Genes (426): CYSTM1 KCNJ11 MFAP5 C11orf96 XYLT2 FGFRL1 NBPF12 REC8 GHRL ERRFI1 PGA3 CLDN18 SPR TMPRSS2 PTP4A3 C12orf75 FCER1G IFT20 ADGRE5 WIPF3 AAMDC CRY2 C1orf226 LRRC32 TMEM176A CDC42EP3 HERPUD1 SMARCD3 BTNL9 PLPP5 CAPN8 SST POPDC1 GNAZ ARVCF RAP1GAP HRH2 TSPAN15 NECAB3 CHKA RGS11 ECI2 SHC2 BTBD3 TNFRSF12A CHRD CHST3 GGT7 STARD10 GABARAPL1 ZBTB16 SOCS2 PLOD3 ITPKA KCNJ16 ODC1 GSTM3 MTERF2 ISL1 TMEM86B SMPDL3B SLC22A17 FAM20A FOSB SLC45A3 SLC9A4 THBS1 CLDN23 TCN2 CHAD HDC IL33 TGFB3 SOCS3 ATP6V0E2 HID1 KLF11 GPER1 FRMD1 EDN1 ANXA10 SIGIRR CAMK1 GDF15 HIF3A LGALS9 MAN2A2 RCBTB1 SLC17A9 MT1H PLAAT4 P2RX4 C1QA SBSPON G0S2 SERPINA4 LDHD NR2F2 ANO1 MT1G MYADM KDELR3 FAM174B PIK3C2G ZNF467 ID3 SEMA3B MUC1 RCAN2 GLIS2 PODXL2 TMEM8B C2CD4B SLC25A38 FERMT3 CPM SPATA20 PTGER3 GPR155 CREB3L4 ME3 TEAD2 CCN2 SPINK1 HPCAL1 GBGT1 BRI3 SCCPDH KCNE2 NR4A2 SGCE TMEM38A MMP1 PDIA5 CRACR2B C16orf89 PKN1 GIPR CACFD1 DUSP4 C1QC SERPINA5 SYBU ADHFE1 SELENBP1 P3H3 RAMP1 MSMB CD320 PDE4A CA2 GPSM1 ABTB1 KRTCAP3 C1QB RAP1GAP2 KCNQ1 GKN1 SDC2 ATP4A GCA SPDEF DERL3 C20orf96 BHLHA15 SLC4A2 TMEM98 C3orf18 ENTREP1 PSCA LURAP1L GPRC5B GEM CPQ SLC25A35 PKDCC CAPN13 CNTNAP1 MARCKSL1 SLC26A6 TMEM171 ZNF552 CREB3 F13A1 ARHGEF10 PDIA2 PRTFDC1 CTSF CPA2 GATA5 MPC2 NHERF2 TMC4 DNALI1 SEZ6L2 PLIN5 ATP4B HIP1R CKMT2 HNF1B DGKD TPCN2 RILP TMEM97 PYCR1 CYGB PGA4 TMOD1 CARNS1 SCD5 PTGER2 CAPN9 P4HTM DRAM1 PDGFD VSIG2 SMOX AZGP1 PTPRN2 ZNF579 FUT1 SERPINE1 SLC41A1 GADD45G ZNF444 NR0B2 SMCO4 RGL3 TMEM100 DEPTOR SNTB1 CLU TMEM92 B3GAT1 PRSS1 CLIC6 FOXP4 GPT C1QTNF3 UGT2B15 RHOBTB1 TFF2 CCKAR ADAMTS1 TMEM176B MT1E KCNN4 SRGN TNFSF13 RAB26 TXNRD2 MAPK8IP1 RHOB RNASE4 FOXA3 APLP1 ADAP1 FOXF1 TESC FA2H ODAM SMIM22 CCDC71L MLPH CREB3L1 RANGRF HGD ASPHD1 OSBPL7 DOK1 PATZ1 RAB11FIP2 LZTS3 KLF15 C2orf72 ARRB2 TFF1 PRSS23 KCNJ8 HYAL1 TSPOAP1 BIN1 SLC25A20 CKB FBP2 FOXQ1 SLC2A10 CRISPLD2 RND1 CA9 ARHGEF28 PNKD BMP4 PKIB COQ8A ANO7 GAMT SLC43A1 PLEKHB1 SLC60A1 ANXA6 SLC29A1 SLC27A3 B4GALNT3 GLUL FAM20C TMEM125 B4GAT1 FZD4 MUCL3 PNPLA7 RFLNA IFI6 RNASET2 ERO1B IGFBP2 TINAGL1 MISP3 ANKMY2 EMILIN1 LTF MYRF UMAD1 COL1A1 EEPD1 ABCA2 PLCB4 TMEM120B ACY3 SMIM20 TRIB2 JUN SNRPN RFLNB EPOR C9orf152 RNASE1 KLF2 PALM3 MERTK PDILT ARHGEF40 MUC5AC MT1M FZD8 TSPAN1 OBSL1 PLVAP CRTC1 DGLUCY GKN2 RASD1 CCDC149 TCIM FTL BTG2 FMOD SLC25A4 CCL11 TMED6 IFI35 PGC RBPMS2 RAB17 KIF12 SERPINA3 PLLP ERN2 FNDC5 SCUBE2 GRAMD1A ADAM28 IL33R TSPYL5 POSTN DENND3 ADGRD1 ANG OGN ERLN NPDC1 MAP4K2 FAM149A TRAF5 IHH TUBG2 FOXA2 CMTM8 CYP1B1 PLAAT3 WASF3 PTGDR2 RAB20 IGFBP5 IVD C11orf52 MMP19 UCP2 CAPS GMPR ABHD14A CCN1 TMEM238L NR4A1 SMOC2 RAB32 FAHD2B GHDC MT1F TTR PXMP2 ARHGDIG MCRIP2 WFDC1 CD163 OCEL1 CCDC107 LDHB NTN4 LYPD6B IFI30 LIPF ATF3 GPRC5C HES6 SIDT2

Column: 44320_2025_154_MOESM4_ESM.xlsx-markers-duodenum
Genes (2494): SLC4A4 NPM1 ELF1 CREB3L2 SYNJ2 KMT5B COPS2 RIF1 SLTM TM4SF20 ZNF207 ZNF664 RNF103 MEP1B ASAH2B CLIP1 KCNJ3 NFIA GNAS GK5 FRK EPB41L4B TCAIM USP37 ERBIN ARHGAP26 GOLM1 SNRK PAWR PRRC1 CD55 EEF2 PRKCA ZNF518A PIK3C3 CTSC WIPF2 PTP4A1 MCM3AP FAM20B NSD1 TLCD2 DMXL2 CAPZA2 EEF1D TRIM56 TRIM36 CNTRL PEX1 YTHDC1 TM4SF4 NHSL1 SNX30 PEX13 TMEM220 PARP4 MTTP MYO1D TNIK MPHOSPH9 STXBP5 CAPRIN1 NCOR2 ALDH2 PIGN KAT6B MYH9 SLC37A1 ZNF644 CHD1 CNOT2 HLA-F FBXW7 MMUT MAN2A1 DDX60 IPMK DDX5 VPS13A NR2C2 NCBP3 CHMP3 ATR SESTD1 ZBTB41 UGT2B17 CNOT7 CDYL2 BRD10 ZMYM2 SCUBE1 TKFC FDX1 CDR2 TTL MTPAP PCLO UFL1 C6orf58 CHD7 MIGA1 DROSHA COX7C UBXN4 NPIPB4 DOP1B CDC42SE2 DDHD1 ATG12 FMO5 ENPP3 YY1 ADAM10 ATXN2 RBBP6 RMND5A BMP2K PDE4DIP CDC5L NR1I2 ACTR2 ADTRP WDR33 SLC38A1 APC ZNF91 CHD4 TRAPPC10 PTEN UBXN2A HSPA8 CYLD FBXO3 BECN1 CEMIP2 SPAG9 CDKL1 DTX3L ZNF460 WNT2B GFM1 HEATR5A INPP4B GSPT1 HIPK1 NUMB F2RL1 TCF7 HIF1AN ALPI ASH1L SLMAP SECISBP2L JMJD1C RBM25 CKMT1A PTPRF PLEKHA3 NACA PRDM2 KLHL6 ICE1 SEL1L MTAP MRPL42 NFAT5 ANKRD36C CLRN3 WDR12 ADSL ITGAV SLC60A2 JADE2 NT5E LRIG2 ANP32E TDP2 TMOD3 C1orf21 CTSS PUM1 EEIG2 RLF DHX9 SMC3 XYLT1 IPO8 PLEKHA6 RBM33 EDNRB APOB GLG1 SECISBP2 DDX10 SPG11 ANKRD50 GON4L AGL PPIP5K2 EPSTI1 FNIP1 TET2 RNF186 SNX18 GTF2A1 BCL2L14 IFNAR1 PIK3CA CCZ1 AHNAK NIPA1 BKGD PDZK1 TFDP2 VPS53 GABPA TTC28 SERPINA1 KDM4C SCP2 SMC5 CALM3 A1CF EPRS1 SELENOI CYP2S1 SMC6 CDH1 ANKRD28 CLIC5 LMBR1 MYO18A FER1L6 PPP1R9A BMP5 SMPD3 THUMPD1 CLCN3 C15orf40 C2CD3 ITGA6 GPX4 APOA1 COA6 RRBP1 RBAK DHFR NUMA1 WAC CORO2A DSG2 SULT1B1 TSPAN8 REG3A TPM1 ONECUT2 EVI5 SRBD1 BMPR2 KCTD3 UBXN7 VAPA AKAP7 RALGAPB STK17B MICAL2 WAPL MAT2B HSPH1 TMEM184C UTP20 PLEKHS1 BTAF1 SRRM1 CP AGMAT UACA LRRC58 FUT4 SPTY2D1 CHD9 GPATCH2 GNPTAB HNRNPH3 STX3 RPS6KC1 DIP2C NBEAL1 SLC4A7 MME CD74 SETX GDA SULF1 PDZD8 CPVL AKAP11 HADHA HPS3 GULP1 HDLBP KDM2A GOSR1 TM9SF3 ACBD5 CENPE MVP CCDC93 PTK2 ZNF488 UBN2 NUP155 WASL VPS13C VPS54 NR5A2 SCAMP5 ELK4 RAD18 MAPK1 JAK2 OPTN FLT1 DST SLC25A37 MECOM ANXA4 HSDL2 HBS1L AGPS HTATIP2 TCF20 CCDC117 G3BP1 TMED10 CYP4F2 USP12 MTOR SARM1 HINT3 FOLH1 CASP7 ODF2L UNC13B SDHC FAM13B TAX1BP1 HMGB1 CPSF6 PTPRC KRR1 CDC42BPA GMPS CDK5RAP2 SMG7 TMCO1 VPS35 HPGD EXOC6 PRUNE2 ZZZ3 SPON1 EIF3A IPO7 MYO15B KDM3A DNAJC16 FBXL17 MFSD6 DNAJB14 PDCD6IP PRELID3B CCDC6 NDUFA5 ZNF24 VCPIP1 SYTL2 PRRC2B DACH1 SCAF11 ATPAF1 SPATS2L RBM28 DPP8 SEC24D DR1 CRACD HERC3 PPP4R2 DNAJC22 TMEM106B USP47 SLC30A10 BOD1L1 MAP3K2 SLC39A14 LMNB1 PECAM1 KIAA1217 EMSY SRRM2 CD36 SP3 C1orf115 COX11 UTRN SLC2A2 TRAK2 NBAS TCF7L2 OTUD4 DNMBP KIF2A ATM HLA-DPA1 RESF1 RBM27 R3HDM1 FNBP1L PPP1R12A OGDH CD68 TMEM167A ZNF652 PTBP3 IL6R USP33 ZNF292 OSBPL8 SLC35F5 SMAP1 ANAPC1 NABP1 PSMD1 NUCLEOLIN MLEC PIGR ANO10 PLCL2 CCDC186 MAGI1 FSAF1 MCU CRIM1 SPTAN1 FTO TMBIM6 ATP7B NBR1 REL LASP1 VCAN SLK VDR IGF2BP2 ATP11B FHAD1 ATF6 PRKAR2A STRN ATP9B DNAJC13 PGRMC2 GALNT7 PDE4D PDPK1 MCFD2 ACTN4 TMEM144 NUFIP2 SCFD1 REG1A SMARCC1 CILK1 SPTLC2 CES3 CMPK1 TPMT MBNL2 UBR5 SYNJ2BP AVL9 ERP44 CEPT1 ATF7IP SAP30L ERCC5 CDC14A NEDD4 XYLB RFX7 IREB2 NCOA4 SLAMF7 BAZ1A UBP1 MTR PKP4 SH3RF1 PPM1B USP34 KIF3B ELOVL7 ARPIN LRRK1 GOLIM4 CIITA DYNC1H1 FARP1 NAA15 MCTP2 MIS18BP1 PKNOX2 CEP70 EIF3CL MANEA PHF11 DCAF11 AKAP1 MBNL1 CPAP MIA3 NAP1L1 TWF1 TMEM131 LPIN2 RBM12B SERPINB6 MEIS2 B2M RREB1 PAK2 FBXL4 SCAPER ZNF592 TAB2 LCT DMBT1 CAND1 CTNNB1 NUCKS1 GAB1 ADIRF ASPM SYK ANKRD12 CDC50B SNX14 HSD17B12 SUZ12 ESCO1 ABI2 KIF13A KMT2E CHP2 CPSF2 USP42 KNL1 SEC63 ERICH4 MAP3K1 GALNT1 ANKS4B TMEM170A ABHD2 FAM53B ARFGEF2 MACF1 HOOK1 PCMTD1 TASOR2 PTPN11 PARD6B MYO1A NCOA3 ZNF326 EPN1 NBN SCG2 BMPR1A WWP1 LNX2 NFE2L1 TOP2A ZNF106 REEP6 BZW1 HLA-DRB1 CYP4V2 CERK TLE3 KMT2A MRPL50 VWA8 COX6C PSEN1 ITLN1 SMG1 PTPRG CAT TRIM2 INSR KCTD12 IRF8 STK24 NAIP CEP63 ITGA1 RALGAPA2 MED17 DGKZ DNM2 LRRC19 ARHGEF12 SLC2A13 MAPKAPK5 CCAR1 GPATCH11 SLC30A9 ACAA2 ANKRD17 HSPA5 EPS15 FABP2 LRRCC1 TMEM59 CCDC88C TUT7 PLA2G12A PEAK1 ATP8B1 SLFN5 DCAF7 SLC16A7 SYT13 LRRC8D AHCYL1 CCPG1 RPL4 KRAS SCYL2 EPB41L2 PRKAA1 CKMT1B SNRNP48 STIM2 RAB3GAP2 NDUFB5 NUB1 PAPOLA EIF4EBP2 CALR SULT1A2 ZFYVE26 PCGF5 CSNK1G3 CAMK2D TLK2 UGGT1 DENND5B PAPSS2 NHLRC2 PTGR2 PAFAH1B1 BAZ1B G3BP2 TEP1 NUP98 RGPD6 GALM CAST BAG4 SULT1A4 HNRNPK IFIT3 QSER1 FBN1 ZBTB11 ZNF827 NBPF9 BTBD9 ABCC2 FBXL20 ASTN2 RAD21 ATP1A1 B3GNT7 SPEN ADAMTSL3 PIKFYVE SLF2 MAPK6 EVI2B CLDN12 APLP2 ERAP2 AQR GPATCH8 RNF125 ATP2A2 ACTR3 SLC22A5 PLEKHA8 POM121 BMP8B AP1G1 KTN1 SLC40A1 SI PDE5A ECPAS ANK3 FAM241A HHIP ETFDH ZKSCAN1 TLN2 TMEM135 TMX4 MET SFT2D2 CYCS IQCE ACVR2A LYN PIAS2 PRRC2C ATP2B1 PRPF40A UBA6 ZNF268 LGALS8 SLC43A2 ZC3H14 EPS8L3 USH1C CADM1 PRKCZ USP15 GALNT3 DCTN1 MAPK1IP1L P4HB PBRM1 NRP1 FAM91A1 TMED8 PAQR3 YES1 QNG1 SENP6 ITPR3 MBD5 TTC14 CEP192 SEMA6D RC3H2 ROCK2 USP38 BPHL MLYCD IRF4 OCLN UBE4A CFTR RABGAP1L MRTFB RRM2B EIF4B AZIN1 UBC NFIB NKTR MLH3 SIPA1L3 TTC39B PREX2 SBNO1 TTC17 SEPHS2 SMC2 EP300 TDRD7 ATP10B ANO5 NOMO2 HNF4G NCKAP1L SEMA5A CBLB EIF4E IFIH1 H4C5 USP25 NUDT16 FCGBP PAG1 UBE4B BLTP3A ZBTB21 SKP1 PCSK5 AKT3 MALL PLXDC2 RIPK1 ZBTB20 AGFG1 CYP2C18 CCDC50 ETS1 LRP1 MCM8 ZC3H6 MIER3 CCDC152 RCN1 PRKDC MIB1 AKAP19 ADAM9 USP48 INPP4A ZNF518B TRPV6 TCF4 HSD17B11 RASA4 TLCD4 PUM2 HAUS6 SP100 GOLGA3 PAM MGAT5 GFPT1 WDR1 IDH1 MCUR1 INTS6 ACTB SLC15A1 LARS1 ABCD3 SLC12A2 GNG12 ADD1 TMEM139 CLASP2 TBL1XR1 UGT1A10 ZC3H11A SDR42E1 F2R OBSCN ITPR1 SLC35G1 CYB5R4 TMCC3 MIER1 CASP10 DNAJC15 RFK CCSER2 GRAMD1B OS9 SRGAP2B DDX6 ARHGAP35 VAPB ROCK1 DOCK2 VIL1 CPEB4 PHACTR2 ALDH18A1 SMCR8 SLC5A3 KPNB1 SLC20A2 SOD2 ARAP2 EPB41L5 FNDC3A OPA1 SORT1 DDR2 CIDEC SIPA1L1 LIMA1 PPARGC1A SLC17A4 MEF2A ARHGAP5 RAI14 PGPEP1 AFDN CHD6 EIF3C PRPF8 NUCB1 NPNT FAM135A RPS6KA1 PPFIA1 PABPC1 URI1 ALDH6A1 NEK1 OSBP LRRC66 SLC13A2 GPD1 SLC51A CREBRF ITGA4 PI4K2B SMARCE1 CPT2 CACNA2D1 DDAH1 ENAH GNA11 PPP1R2 PDX1 KLHL28 SLC25A3 ILF3 TM9SF2 TMC5 ZNF587 NOL4L GLCE CSNK2A1 SLC36A1 ZNF587B POLK TMED2 PPP6R3 MRC1 BTNL3 USP24 BRAF KCNE3 AP1M1 RETSAT SUGT1 NR1H4 SNTB2 CEP78 LPGAT1 RNF168 PICALM DLG1 UBR1 NAPEPLD ITSN1 MAP1B CYBRD1 CANX PLA2R1 USP7 NOL8 FAM3B GCLM EIF5 GIT2 CLCA1 ABCA5 OLFM4 FAM3C GOSR2 PHF3 SULT1A1 MUC13 TSC22D2 SRSF10 TPP2 ZG16 YIPF4 JAML DOCK5 MUC17 LUZP1 WNK1 ATP1B1 RNF43 AIDA MKLN1 TBC1D1 ATRN EGLN1 SRSF11 NCKAP1 KBTBD11 KLHL8 PATJ MGA ARHGAP12 CROT KANSL1 TNFRSF11A BRI3BP UNC5D LDLRAD4 KMT2D STX7 GSTA2 KLHL24 CRYZ TXNRD1 NR3C1 FBXW2 KNTC1 USO1 KMT2C SPATA13 LMAN1 MKI67 ETNK1 CNNM2 EPCAM IGFBP3 SYNPO LCORL ABO YWHAZ SKAP2 VPS13D SLC30A4 EXT1 PUS7L RSL1D1 UBE3B EIF2AK3 HACD3 PRKAB2 FAT4 EFHD2 MTHFD1 ANKHD1 CDX2 HACD2 TRHDE EFR3A TFAM NEK7 PCYT1A SH3BP5 ZFC3H1 PPARGC1B TAF8 MACC1 NPIPB5 ABHD13 RPN1 N4BP2L2 NRDE2 RERE HECTD4 TRIM14 CDH17 HYOU1 ZDHHC14 UQCRB PIP5K1B ZNF33B TCF12 PIK3C2A MPRIP ERGIC2 PFKFB2 CALM2 NR1D2 DUSP16 LY75 STAM2 SP1 KPNA5 SLC19A1 AQP11 LRCH3 CCT3 PHKB AGAP1 HS2ST1 DSC2 SPRED1 PPP1CC TIPE1 TET3 RAB8A MYO6 SEC16B CACUL1 GABPB2 ABCB1 ZDHHC20 PTPN3 BIRC2 NOPCHAP1 SF3B2 SNRNP200 PANK1 LRRC8B CXADR TMEM45B CDC73 RABEP1 ABCC6 JAK1 MTREX LCLAT1 PTAR1 EPPK1 FEM1B GAPVD1 ENPEP MPV17L SKIC3 PLCE1 CUL5 RFC1 PDXDC1 MYRFL BCLAF1 SSX2IP LARP1B TENT4B ABCG2 MOB3B ALDOB ZC3H13 SPTLC3 OXNAD1 ITGB1 LIPA ZNF704 BICRAL SET CASZ1 FBXL5 PSD3 HIPK2 SETD2 CFB SOCS4 ANO6 PCBP2 GALC H4C3 DTX4 ASAH2 LAMA3 ZHX1 JCHAIN HELLS SLC7A9 MDM2 KIF1C BTN3A3 DMXL1 TCAF1 MAGI3 SEC31A PPM1A IKZF1 DENND1B RAP1B TMEM253 HECTD3 SLC11A2 CYP2C19 CDHR5 CCDC90B SEC23A SLC39A4 LUC7L3 PTCH1 MGAT4A BIRC6 DGKH MYH14 PLEKHH1 SCIN SLC3A1 NUDCD2 CHUK DOCK8 SNX6 FBXO30 MOGAT2 LGR4 PDGFRA SEC24A BCL2 TGFBR1 MAST3 ITPR2 ATG3 ABTB2 CCDC47 SEC11C NUCB2 GPCPD1 ANKH PLA2G2A PTPN4 NIPAL3 GPRIN3 ARPP19 ZNF322 THADA PTPRH SRCAP LACTB2 ZNF766 MINPP1 SULT1E1 CADPS2 FRS2 RANBP2 HAPSTR1 PRXL2A DOCK7 ZZEF1 SEH1L ABAT ATL3 YME1L1 PHC3 MYORG HCFC2 SYNRG HACL1 MAF TRANK1 SPRING1 DENND4A CYP3A5 NOMO1 ARCN1 CENPF ATP13A3 RAD50 MYO10 LCP2 DHX36 ZNF507 DNTTIP2 MGAT3 CAMK2N1 SETD5 CEP104 TRIM24 WRN MPEG1 MATR3 APOC3 PRLR LTN1 MYCBP2 TBC1D5 ARID2 EFNB2 NUDT3 RASGEF1B MBP STAMBP CARMIL1 REST CYP20A1 ITM2B XPO1 LBR CASP8 DDB1 CNOT6L PLCG2 SMARCA2 CHURC1 SATB1 ARID4B DMAC2L SOS1 PCF11 RPS6KA5 NRIP1 ZC3HAV1 SLX1A SGMS2 DYRK1A TM6SF2 H2AC13 CSDE1 FMN1 PEX11A SHPRH COL12A1 HKDC1 DYNC2H1 ADH4 CCND2 PCK1 CEP170 CDK12 JMY STARD4 KIF13B ZNF814 DNAJC3 CALM1 RB1CC1 FRYL IYD HOOK3 HMGCS2 SREK1 AP4E1 NR3C2 MED1 UTP14C CASP8AP2 LUM UPF2 MAP3K13 HHLA2 ASXL2 CEP295 CDC40 COBL CPS1 ENPP2 ADAMDEC1 MALRD1 KIF16B EP400 MLXIP MDM4 ANKRD26 GNAI3 ANPEP PURB SLC31A1 PECR MTDH FAM120A PUS10 BPNT2 ZNG1E RPAP2 ZMAT3 CHL1 RBM7 PLCB1 PDXK DDX46 PURA ASAP2 RSRC1 TSPAN12 MIDEAS NEO1 ALDH1A1 DENND1A ACO2 NEMF GBP3 SUPT16H RTN4 ARHGAP18 NAV1 CBL IDE ZFR B4GALT6 TBX3 SLC26A2 LRRFIP1 ATP2C2 EIF4G2 PARD3B FYTTD1 PJA2 TBC1D12 NFATC3 CLN5 PDS5A PRR14L TNKS GCNT2 NIN MARVELD3 CDC14B GIP GPALPP1 RBM23 CCL28 CUX1 SEC62 COPB2 ARID1A AIG1 KPNA4 CTSO BTBD7 PLD1 SOWAHA CUL4A ACER3 NDUFS1 NFATC2 POLR1A ACLY SETD3 VIPR1 SOCS6 CEP350 ENTPD7 LRAT SERBP1 PPP4R3A HERC4 OTULINL LIN7C BEND7 APBB2 GPRC5A TNXB ZNF800 ACAA1 SMCHD1 PDLIM5 C1GALT1 TSLIG3B GPHRB FILIP1L ZNF493 CRNKL1 BRD3 MBTD1 CD302 DCAF10 PPARA PLOD2 ERC1 ZNF609 ODR4 SCARB1 CEP152 MGAT2 ARL5A MARVELD2 ALMS1 GOLGB1 NBPF1 PIK3CB TFRC GATM RAPGEF1 HECA KDM1B CARNMT1 PTPN9 UGGT2 PIK3R1 GAB2 TJP1 SEC22B ZMYND8 KLF13 GASK1B PRPF38A NPIPB3 ERCC6L2 HIPK3 PLEC ADD3 MED13 SLC30A7 RBM47 THAP5 LRBA PDE3B BMF TRIM33 PCNX1 BPTF ZFYVE16 LRRC75A NUDT4 DOCK1 PKP2 MSH6 LARP1 RAVER2 ALS2 TPR HSP90AA1 GSTA1 MOB1A NCR3LG1 CEP43 H2AC19 PHIP DLC1 AHCYL2 VAV2 POFUT1 SUCLG2 ZNF318 TMF1 TLK1 CHORDC1 QKI CPLANE1 GIGYF2 XPO4 HNRNPF PAXBP1 TBC1D23 FUBP1 SLC22A23 RAB11FIP1 RAB3IP FZD5 MIA2 LYRM7 NPIPB12 ACSL5 TOP1 PLEKHG1 ADGRL3 ARHGAP11A RBM26 HELZ SLC16A10 ERI1 FAM193A TRAK1 NPC1L1 DOP1A ATXN7 CLEC10A SMARCA5 CALCOCO2 DIS3 MRPS25 TOM1L1 SLC1A1 CD164 KAT7 SLC33A1 MICAL3 LRP6 PTMA DYNC1I2 LYSMD3 SLC35A3 TACC2 LATS1 WDR74 IQGAP2 LYST FAM177A1 EPC2 PRKAR1A CDC50A GPATCH1 SLC10A2 OAT EPHB2 ANKIB1 SLC41A2 SEMA6A ENPP7 TRAF3 HEATR1 AOC1 AFF4 MFN2 RPAP3 HELB PCM1 STXBP4 CPT1A SCAF8 ADI1 ANXA13 RAPH1 CTSE DAB1 TPH1 IGF1R TGOLN2 LRRFIP2 ARID1B PIAS1 RALGPS2 KLF3 MGAT4B RWDD1 KPNA1 RAB30 RBM5 HNRNPA1 HERC2 TTN ZNF281 EXOC6B AGPAT3 TMEM41B HIVEP1 PEPD TXNL1 CSNK1A1 CHD2 SYNCRIP SLC16A1 ZDHHC23 GCNT4 CHGB ZDHHC3 CD2AP MYO5B RPP14 CES2 CHPT1 ABCC4 ARHGEF11 LARP4 UBE3A MIF R3HDM2 HDAC2 PNISR DSP CDHR2 NDFIP1 ZMYM4 PPP2R5E CDC42BPB PDS5B CLK3 SPTBN1 KIF21A ERLIN2 H1-5 ZSCAN29 AGO3 TBC1D15 VTI1A NF1 MEP1A LPP SAR1B CDCA7 EPS8 RC3H1 ZBTB37 AKAP9 PARP14 ZNF264 GPAM TPM3 PDIA3 WDFY3 RBP2 IRS1 CNOT1 ATXN3 SNX27 AKAP12 CCDC88A POR NCOA7 USP8 H2BC18 CCDC91 EPB41L3 CYP2C9 MISP ZNF280D STT3A DDI2 FKBP15 EPB41 FLRT3 NCOA1 DIDO1 ACADSB PER2 DBT ZFHX3 MRO MEF2C MAP7 RALGPS1 ZHX3 KIAA1671 CCDC14 C2CD5 AFTPH ZBTB7A IGF2R IVNS1ABP BTN3A2 SSR1 PRKD3 ITLN2 OSBPL1A FGD4 MATN2 ZEB2 U2AF1 H2AC8 NCOA2 ESCO2 TMED5 HPS5 MAML3 TAOK1 YTHDF3 SLC5A4 CMBL DNAJC1 APOL6 ZBTB40 ZBTB38 CFAP54 DDC USF3 KAT2B SLC28A2 CGN DEFA6 TCERG1 AP1AR GSK3B SBF2 ZNF654 CYB5A UFM1 SLC26A3 BNIP5 SERINC3 DDX17 PCYOX1 TTLL5 MYSM1 PRSS2 SLC8A1 PPP2R5C ATXN1 SCARB2 ZNF608 DNAJC10 LAMA4 FAR2 PCNX4 IL7R LNPEP ATP6V0A2 SNX5 NGEF MUC3A MAN1A2 PALM2AKAP2 POLR2J3 CASP1 PPIP5K1 FOXO3 PTPRB DDX19B IPO5 COL6A3 B3GNT5 SHROOM3 RPS15A GDAP2 SMAD2 TRRAP SPAST FOXN2 AHR MON2 SPPL2A MDN1 TMED7 NECTIN3 STAG1 FAM171A1 CEP290 CIAO2A DNAJC2 ZNF33A TSHZ1 ITGA9 STK39 ZNG1A NIPBL METTL14 RAPGEF6 EIF4E3 RAB22A TMEM236 AGO1 SORD UGT2B7 AHCTF1 AKR1C3 U2SURP CYP51A1 COPB1 TREH SNAP23 TLN1 AFG3L2 RDH10 MARF1 AMFR KAT6A YWHAB GMFB ARFGEF1 PPFIBP1 CDK6 CA13 FOXP1 KDM3B UBE3C GNS MIPOL1 CLDN3 CNKSR3 EDEM3 TMEM65 LGALS4 ITFG1 ITSN2 RALGAPA1 LMTK2 GLRX VNN1 HSP90B1 PHYHIPL H4C4 GALNT4 CARD8 SULT2A1 GCNT1 RNF169 PDK4 C17orf78 DDHD2 SEC23IP BRD7 SNX13 SFPQ UBR2 TNRC6A HSD17B4 ZNF451 CREBBP LCOR CCDC68 PDK1 SYNE3 MTMR11 MAST2 ATAD2 GGNBP2 FHIP2A CCL25 PCK2 FBXO25 LMBRD2 TMEM33 ADAR KDM5A GNB1 ORC4 DEPDC7 MDK MED13L TASOR SLC2A12 MYO1E STRBP RBL2 RAB6A XDH G6PC1 TACC1 TMX3 CMIP LRP4 KRT20 TENT5A VPS37A LARP4B PRP4K RBPJ NT5DC1 LIMCH1 TARS1 TFG ABHD18 GXYLT1 HIVEP2 UGT8 APPL1 AFF1 FAT1 ITPRID2 XRN1 ABCG8 RCAN1 FOXK1 FABP1 ELMOD2 ESPN NIPSNAP1 BRWD1 ARID5B HNRNPA2B1 ERBB3 SMIM31 PLEKHA5 DNAJA2 SETD7 ADH6 SNX4 BLTP1 PRR15 SSH2 WDR3 SLU7 ZMYND11 PLIN2 ZBED6 PGGT1B H2AC11 ZC3H15 KIAA0586 MSH3 GPATCH2L DENND4C ANTXR2 RBM12 GTF2I RELL1 ARHGAP42 ACOT13 PTPRD IL6ST ME2 LPAR1 ZFPM1 GOLM2 YLPM1 LGALS3BP ADNP B3GALT5 TFPI THRA BDP1 HADHB ATG5 FAM111A BTNL8 MYLK HEBP1 PPP1R12B CEBPG INO80D ZEB1 AP3B1 NCKAP5 KDM4A TMPRSS15 GPA33 MTUS1 EIF4G3 PLS1 VTA1 AKAP13 REG4 FBXO11 COTL1 NEDD9 NBEA CD163L1 IGF2 SLC44A1 SLC39A5 PTGR1 NCOR1 SGO2 RSPH3 RICTOR ZNF480 ACADM CEP250 ACSF3 ACACB SLC39A9 VIRMA PEX26 APAF1 GALNT6 ADH1C SLC35D1 H2AC20 CUL3 ASPH H1-4 BAZ2A DCP2 RAPGEF2 MUC6 ABCG5 BLOC1S6 ATAD2B CAB39 UBE2J1 DEFA5 FGD5 DNASE1 CLTC MTMR3 WWC1 SDHA TRIO CERT1 RAPGEF5 ACE IKZF3 GNPNAT1 CKAP5 RSBN1L DDX52 FLVCR2 TPD52 SACS CBX5 CALML4 LMO7 LONP2 GMCL1 H3-3A VPS13B NEK6 ASAH1 TENT5C GPR160 TUT4 MAPK9 DNAJC21 VPS41 TIPRL SMIM14 PDE12 GPBP1L1 FNDC3B EFCAB14 ORC2 N4BP2 DNMT3A LRPPRC AADAC TTC19 ATAD5 IBTK SMAD4 INTU FBXL3 OLA1 SLC27A2 EDN3 TMPO ARHGAP32 CERS6 DLD SF3B1 TP53BP1 ABCC9 UGDH PLCB3 ATG2B SESN3 ADA ZNF37A GNA13 PER3 TMEM45A ZDHHC6 CDS1 RBM34 SCLT1 CYP3A4 FCHO2 EHMT1 NAT2 EHHADH CFLAR ZNF217 LYZ EMB RO60 RHOU TNPO1 SRGAP1 FER CSPP1 CLINT1 SLC30A1 SEL1L3 CREB3L3 ENTPD5 TRIP11 HERC1 TMTC3 BCL2L15 ZNF407 TXNDC5 RNF157 STAT1 DDX60L NBPF19 SECTM1 CCDC85C DIABLO RASSF6 ACAP2 WDFY1 HNF4A ITPK1 GCNT3 SMU1 ZNF236 MS4A8 KIAA1328 ICE2 HNRNPC FOXP2 POU2F1 TNRC6B AP3D1 SLC46A3 ZCCHC2 CEP57 MEX3C TMT1B DICER1 ADCY9 SGMS1 FOXN3 CRYBG3 PBX1 SOS2 ZDHHC21 ITGA2 EML4 RAB21 SELENOP GOLGA4 RAB11FIP4 SNAP29 XPR1 ADGRG7 TRIM38 TMEM25 NBPF14 ATP9A PPID GGT1 FGL2 SPECC1 FLVCR1 PYROXD1 ASCC3 KIF20B PPP1CB SULT1A3 FAM204A TRIM15 LACC1 UBR4 GSTM4 ACO1 CLOCK PPIG ACIN1 P4HA2 PGAP1 ANKRD36 SHLD2 SGK3 MTRF1L PTK2B OTOP3 NAV2 VSIG10 CARD10 HMBOX1 B4GALT4 FAM13A MGAM CASP3 FUT8 RTCA DCUN1D1 ARHGAP21 AMN ANKRD11 TNFSF15 REV3L ARHGEF35 CNOT6 PALS1 SIN3A DOCK10 NCOA6 ACY1 SUSD1 CNDP2 CBR1 CENPC KIF1B SLC25A46 ARID4A ATP5F1A LNPK CD46 GRAMD2B FXR1 AP5M1 ZCCHC14 TRIM44 IL32 TOR1AIP2 LOC102724594 CREB1 PPA2 PRKG2 CPED1 SUCO KIDINS220 PDIA4 TC2N UBR3 USP3 CPD DPYSL2 MGAM2 RBBP4 BAIAP2L2 LCP1 HNRNPU KDM7A TTC3 ELOVL6 ATP11A BIRC3 SRPK1 TSPAN3 HECTD1 PANK3 FOXJ3 IQGAP1 PBLD AGGF1 ZNF638 VCAM1 TRAPPC8 MYB DYRK2 SLC25A44 HSD17B2 KHK TLR3 MS4A10 FLNB BROX ZBTB44 NAALADL2 LZIC SURF4 POLR2M PPP1R1B RBM15 BBX ABL2 TNS3 COG6 TRPM7 APOA4 MCPH1 NUP50 PELI2 ARL5B XRCC5 IRF1 GCLC SHANK2 HTT ZNF808 NPAT ITCH EIF2AK1 BLTP2 ANKRD9 ACOX1 FBP1 SON RBM39 GDI2 UHMK1 MYO5A ERCC6 NOMO3 SAMD9L PSIP1 DAPK2 SLC25A24 ACOT11 GCC2 PTPRJ MPLKIP EIF2AK2 NLRP6 STK4 MTMR10 SLC25A15 ERAP1 RNF213 FYCO1 ETV3 NELL2 SCO1 NEK4 GUCY2C BACH1 WIPF1 SNX19 PLEKHA1 PAFAH1B2 HYCC1 HYCC2 PDIA6 MYO7B MKKS SOX6 TIAM2 SLC6A19 CTNND1 PCNT HSPA9 COPA EFL1 RTRAF LETM1 PKN2 AQP10 SFXN3 PHF14 DEK RBBP5 ZNFX1 CEP120 DPP4 GBP4 SKIL TOP2B BLTP3B RGPD8 PDE3A SLC34A2 UGT2A3 PPP2CA CLEC16A USP45 TOPORS SLC2A5 BRD4 IDH3A AP2B1 SMC4 ZNF121 SORL1 AKR1B10 TAOK3 CHML RAB8B DIAPH1 GALK2 RSBN1 SLC7A7 RPL22 ARFGEF3 EEA1 SH3D19 MYO5C CTDSPL2 PHLPP2 STT3B H3C3 HNRNPR ZNF445 PLAC8 DGAT1 BRPF3 CLDN15 SYNE2 PARG MTMR4 MON1B WDR48 SNRPD1 GPAT3 UGT1A1 AGO2 MRPS30 MYO9A SYNE1 THRAP3 PTGR3 TPT1 CCK FAR1 TNRC18 APP MSI2 ISX OTUD7B GIPC2 TRIP12 KIF5B EXOC5 WDR20 ADGRG6 GATAD2B UCHL5 BAZ2B TULP4 CCDC25 PHF20L1 SLC46A1 ZNF148 WDR7 CDX1 EEF1A1 REEP3 ARIH1 SLC6A20 PTPRK SLC5A1 TMEM87B KRT8 PIK3C2B MAN1A1 AAK1 LHFPL2 ZFP3 EDIL3 SEPSECS RSF1 MTO1 ZFP91 HEPACAM2 WNK2 KALRN FYB1 TRPM6 PCDH18 PTP4A2 MAVS SWAP70 PRAP1 FARP2 DHRS11 GLS ZYG11B CHN2 SLC5A9 SIAH1 SLC9D1 RPRD2 CHD8 SAMD12 SMIM24 BCL11B PPP4R3B
